Paper: PMC11660142
Gene lists read by software from the paper's tables and supplementary files (Rummagene). Names were converted to human gene symbols, whatever the organism studied; row order is not kept.

Column: jcav16p0092.nxml-Table_3-Gene_name
Genes (6): HIF1A, AKT1, STAT3, TP53, MYC, CCND1
